Paper: PMC9008705
Gene lists read by software from the paper's tables and supplementary files (Rummagene). Names were converted to human gene symbols, whatever the organism studied; row order is not kept.

Column: ns-06-ns20210051.nxml--Mammalian_ortholog
Caption: In contrast to humans and mice which have three NMNAT genes (**Table 1**)  Genes regulating CNS repair in Drosophila and their mammalian orthologues–Fbxo45Myc-binding protein 2 (Mycbp2)NMNAT1/3Sarm1SKP1VCPAKTZBTB8OSDSCAMUSP9XMAP1A/ MAP1B-HDAC6CPEB1PtenRTCBTPPPRTCAMAP3K13XBP1PTPN11MAPK8GULP1MEGF10CACFD1JUNDFOSMAP2K4MMP14/ MMP24TNIKZAP70RAC1RHOASOS1FRKMAP3K7TRAF4HES1/ HES4CDKN1ARELAEDAPTPRNCSPG4MYCNOTCH1PROX1NFKBIARHOT1TBK1
Genes (40): MAP2K4, AKT1, RHOA, TPPP, MYC, MAP3K13, MAPK8, XBP1, EDA, CPEB1, NOTCH1, GULP1, ZAP70, TNIK, NFKBIA, RHOT1, CACFD1, PROX1, HDAC6, TBK1, MEGF10, USP9X, FRK, CDKN1A, TRAF4, FOS, PTPN11, RTCA, DSCAM, SKP1, SOS1, JUND, MAP3K7, TSLIG1, VCP, CSPG4, RTCB, RELA, PTPRN, RAC1
